Source: Rummagene, which extracts columns of genes from supplementary tables. Genes are given as human symbols even where the study used another organism, and not in the table's order.

Genes (5): B3GAT3, COL5A1, FAM162A, IDUA, PPP2R1A
Column: Table_3.DOCX-0-id; fgene-11-585259.nxml--Primer_name
Caption: Click here for additional data file

Paper: PMC7689371
